Paper: PMC4993448
Gene lists read by software from the paper's tables and supplementary files (Rummagene). Names were converted to human gene symbols, whatever the organism studied; row order is not kept.

Column: v1.xml-Table_3-Protein_Name
Genes (8): A1BG, APOA4, APOE, GSN, HBB, MMP9, S100A9, TGFB1
